Paper: PMC8390461 (part 2 of 3)
Gene lists read by software from the paper's tables and supplementary files (Rummagene). Names were converted to human gene symbols, whatever the organism studied; row order is not kept.

Column: 41467_2021_25040_MOESM4_ESM.xlsx-S2b_COVID-ARDS_vs_No-ARDS-ENSEMBL_ID
Caption: by comparing TA gene expression between COVID-ARDS and Other-ARDS patients (Fig. 1a, Supplementary Fig. **2**)  Supplementary Data 2
Genes (1528): BCORL1, CCNJL, PRKAR2A, ABCA2, APOE, GZF1, MANBA, STK11IP, RNPEP, IQCE, MS4A6E, SIRPB2, HBP1, KIFC1, INSIG2, LANCL2, LAMTOR4, RAD51C, RLF, CCDC126, TRPM7, ZC3H11A, ARHGEF40, PIR, SLC5A6, SLC17A5, PTCH2, SAP18, AP2A2, RCHY1, CALHM6, ALDH2, RHOT2, FERMT2, RPS6KA4, RIT1, POFUT4, SFR1, KLF10, DTX3L, RAB1A, WRN, ZBTB6, PTOV1, GBP5, PTPN22, TBL1XR1, PSMA2, SEC13, UQCR10, PLG, MCM3AP, LRRCC1, TLK1, SLC12A9, PDK4, TMEM38B, LMTK1, HYOU1, CEP63, CHRNA5, PIGL, P4HA2, ZNF264, ALDH9A1, HBS1L, H3-7, MGRN1, PNKD, IP6K2, HSPA14, DMBT1, PLD3, AKR1C2, WDR5, SELENOT, SPRYD3, EHBP1L1, RNF220, EIF4G1, CLEC6A, ZNF737, TM2D1, DDX3Y, PTAR1, SSTR3, WDR18, BAIAP3, PRPF40A, CACNA1D, UPF2, HPS3, NVL, ZNF57, SLC17A7, TRIM28, TDRD7, PHLDB3, RSAD1, EXOC5, PPID, CCNYL1, WDFY1, TMEM140, TMED4, ZBTB17, ATP6V1A, DNAJC28, CHPT1, IDE, MT1G, RBM26, NDUFV2, GGCT, OR11G2, HTATSF1, MED13, TRPM4, H2AC11, ALPK3, JAKMIP2, SLC39A7, POU2AF1, SRSF4, ATP6V1H, HDGFL2, UPK1B, KY, MRTFA, LTBP2, AMDHD1, THAP1, NBR1, PLCXD3, PPP2R5C, VAMP3, IFIT2, TRIM11, COX18, PRMT2, H4C8, RNF187, GMEB1, PSMA6, ATG101, SNRPG, LGSN, IKBKG, PIGA, DLGAP5, NUPR1, EIF4A2, AKT1, IFIH1, ZNF343, EMC7, CDKN3, UBALD1, ACOT9, PDLIM5, PSMB8, SCN5A, IFITM3, SFXN3, ACOT2, TMEM255A, H2AL3, CBY1, ZNF283, BTBD2, PMEPA1, NOP9, PIGQ, HSPA9, P2RY2, NOP53, CLEC4C, ST3GAL6, UBAP2L, ZNF219, CIRSR, DCK, UBE2A, BTBD9, TMEM50A, ASL, H4C9, ZNF500, RCBTB1, DUSP3, DENND4A, DRAM1, RBM42, SUCO, SGMS2, PNISR, TGS1, H2AC8, MOB3A, CUTA, RIC8B, GUCY2C, ALDH16A1, MYL10, CBLN2, CDK18, SLC25A40, COXFA4, H2BC7, CYP1A1, VRK1, DDX54, MAEA, TANC2, HTRA3, MGP, PCM1, MPRIP, CEACAM1, CCNDBP1, CENPM, TRPM6, CEACAM5, ASPHD2, GBP3, CLEC11A, RIGI, PLXNA2, HSPA13, ZC3H12C, RAP1A, FCGRT, AQR, STN1, CPE, ZBTB1, SLC29A1, VPS33B, IRGQ, NPC2, RNF185, SPDL1, SLC22A9, LACTB, MED1, TRAF6, ORC3, TBC1D8, PPP1R3C, TNKS2, ZNF300, TBC1D15, PSMA5, CERT1, GDPD1, NDUFS6, PSMB9, ERN1, PLAU, TRAFD1, RGS16, DNAJC7, DDX60, SSR1, QKI, SGPP1, ZNF816-ZNF321P, SNX21, CAPN15, UQCRC2, GPR132, FMR1, CDC34, FXN, UBXN6, ABI1, HS1BP3, SIDT2, UROD, PLK2, SPSB3, NT5C, PLEC, KDELR3, RPL26, CD81, DHX36, CORO1A, HEATR3, SDSL, TMEM164, MROH6, CRISP3, STAT6, FCRLA, TRDMT1, MRPS5, ITSN1, INTS1, DHX9, BSG, ZNF410, GTF2F1, TMT1A, CTH, SLAMF1, NFATC4, MAGI3, ID2, GSR, NLRP1, CYTH2, RNF13, CCL3, HOXB13, SCAF11, CA4, JDP2, POLE4, CLC, DKK3, LACTB2, ZNF446, DOK1, MRPL4, FAAP20, MORC3, CHRNA7, LAMP2, TSEN34, MYL11, APEH, SLC23A2, OSCAR, TACC3, GAPT, GZMB, SBF2, P2RY14, NDUFB4, BCKDK, WDR13, RFNG, ATP13A2, NBPF1, MRPL44, PLEKHM3, PTPRZ1, MLXIP, TUBGCP6, ZBTB43, TMEM216, ZBTB2, TRIM21, CALCOCO1, ENSA, PDZD7, MS4A3, FZD7, LGR4, C19orf25, PSME1, ADTRP, SRP54, FAM53C, AKR1C4, SUV39H1, ZNF563, CAPN1, CD48, MOB4, ANKFY1, PIGF, MRE11, DPPA4, PSMC3, TOMM5, EXT2, PEX6, MICU2, PSTPIP2, SAA2, FHOD3, GTF2IRD2B, MRFAP1L2, SYPL1, FIP1L1, PRKCSH, MIER1, RPL32, COLGALT1, RAMP3, PWWP3A, ZNRD2, TBC1D10C, VTA1, SMARCD3, AIF1L, UBE2K, ZNF407, SAP30, FAM131A, ZNF596, DEFB115, PEX5, RSAD2, EMC10, UPF3A, PIM1, H2BC3, ERBIN, UAP1L1, TMEM126B, WASHC2C, RTCA, RAN, CSMD1, WDR12, ACSS3, NBN, FGFR1OP2, RPL15, MITD1, PPP4R3B, CSMD3, ESD, C10orf90, MIMS1, DEFA4, ZNF93, CDH8, RGS3, POR, FBXL15, DDRGK1, PIH1D1, HNRNPA0, H1-5, DENND1C, PITPNM1, ZNF444, ZBTB46, METTL14, TFIP11, PPEF2, ZNF585B, UPK1A, CHLSN, SEC22B, TCN1, EPN1, SCAF1, CAPRIN2, VCP, RAB7A, ARHGAP4, TCN2, SGTB, HIP1R, PIK3AP1, MYO1D, RNF141, BOC, MMP25, NKIRAS1, WTAP, ADAP1, REXO4, TBC1D10B, NRBP1, SCGB3A2, TNFSF12, CXCL10, VPS53, LRRC40, LRRK1, GMDS, RNH1, HAGHL, RHOH, C11orf58, MICU1, ANKRD30BL, MYCBP, CDC5L, PHLDB1, CREBRF, LTAP1, OOSP3, RAB38, TMC1, TP53I11, MSR1, FBXO30, MKRN2, BBIP1, NUP43, PTRH1, PUM1, NADK2, AGGF1, NIFK, NAT10, TLNRD1, BICC1, FFAR3, H2BC5, GPR174, MBTD1, H2AC12, GBGT1, GPATCH11, WDR5B, ARFGAP1, PRR14L, TAGLN, TSPAN7, CERS5, TRIM33, FAM204A, PSTPIP1, FRMD8, GLOD4, SPATA2L, CIAO2A, MAP2K1, TMEM37, DCAF6, CHAMP1, SPRED1, ATCAY, N4BP2L2, TAF9, RPRD1A, NT5C3A, MTHFD2, UPF1, DCAF13, FAM174A, TNFRSF10B, LIMS1, POLR2F, SERPINE3, ZNF547, HOXA2, OSGIN2, ZNF583, PTPRG, CKAP2, PTMS, MNT, ZFR, PPP1R9B, H3C11, ZNF677, TIMM8B, SMARCA5, COXFA4L3, ARL4A, M6PR, BUD23, CWC15, CEP104, ATAT1, C5orf58, CD276, H4C3, KDM4B, CLEC2D, EMSY, SH3TC1, DDX41, CHMP1A, PDS5A, XPO5, CCL4, RIMOC1, RPL3, ABCG4, ZBTB33, H2BC12, QTGAL, MLLT1, HCFC1R1, HSD11B1L, SLC25A27, AMFR, DNAJC27, GPR68, C3orf49, SDE2, CCDC93, BCAS2, CD4, PLPPR2, CARD9, CAVIN4, CCNL1, PAG1, RRAGD, TPGS1, GIGYF1, KLHL28, ACTR10, ALDH3A2, L3MBTL2, ZNF580, WT1, NOL3, BMP8B, FBXO39, SPPL2A, MPC1, DEFA3, SNX32, COPS4, EPG5, TOB2, H2BC6, HABP4, USF3, CNTN1, NRAS, TMEM250, PSMA3, RAMAC, MROH7, VSTM1, BIRC5, ZNF587B, PATL2, EDC4, SCRIB, VPS13D, VPS37C, IGSF1, GTF3C6, RNF130, TIPE1, COL1A2, PIWIL4, CHMP6, ZBTB24, SULT1C4, SIPA1, EIF3H, TOR4A, GMPPB, GOLGA6L7, RNPC3, ATP6V0E1, RIC8A, TCP1, ALDOB, TGFBR3, ARMC5, FKBP8, PRKDC, BIRC3, PCCB, HMGCR, THOC7, HACL2, COL7A1, FDX1, TMEM214, C2CD4B, ZFYVE16, SPART, SASS6, CASP1, BCL7C, USP29, JCHAIN, GALNS, TRADD, RBM18, ANGPTL4, SELENON, RTL5, SHLD2, PPP6R1, RPL28, ENPP1, RAB21, POMK, DNAJC17, MBOAT7, GTF2B, ZBED1, EXOSC1, RO60, RNFT2, SLC26A6, FNDC3A, STK11, ASPN, TACR2, RFC3, ANP32E, SUPT4H1, NUBP2, ZPR1, MAD1L1, ASAH1, FAM151B, PRDM15, MAT2B, H4C11, KLRF1, SNX16, PECAM1, H2BC9, EPDR1, CYP4B1, MAML2, SERPINB13, H2AC16, ZNF646, ZBTB32, POU6F1, SF3B2, PTTG2, GPR107, HLA-DOA, NT5C2, TRIM65, ACOT1, CHD9, POLR2B, CDC42SE2, TARDBP, LIMS2, CREB1, PTGER4, IFI44, TMC8, UVSSA, CLCF1, DLL4, PPP6R3, NCR3LG1, STK25, GEMIN2, ZNF878, TNRC18, MYO15B, SLC28A2, SLC71A1, DLX6, NKG7, AP2M1, OR2A5, IGLL5, PCGF3, TOMM20, JRK, SART1, KIAA2013, CDS2, PGP, LGI4, DEFA1B, SPR, GTF2E1, FAM219B, CACTIN, TLDC2, STK32C, PLA2G15, CYB5R3, TNFRSF12A, MICAL2, MED22, FBXO44, KIF3C, RBMS3, ZNF540, LYSMD2, PALS1, MAP3K7, GPR137, PRG2, CLEC10A, FN1, FMC1-LUC7L2, MEIS2, ITFG1, KLF16, METRNL, PRDM4, IDO1, FNIP1, METTL1, CHMP5, PROCR, STRN4, H2AC4, PURB, SLCO2B1, SH2D1A, STXBP3, HERC1, E2F3, CECR2, RAB11B, IRAG1, NSMCE2, STOX2, TIFA, DTNBP1, GABRA1, RGS1, SP140, GPD2, AK2, SLC35F6, TRIM5, FBXL12, COA5, CEACAM6, NDUFA12, UTS2B, H1-2, IFI44L, CLPX, GFRA2, TMUB1, SLC11A1, SCAMP3, BTN2A1, BCKDHA, C1QC, TERF1, PLEKHF2, PWP2, TRPV2, UVRAG, SLC7A8, SLC52A2, TMEM60, G3BP2, ATP7A, CIRBP, CEPT1, CYREN, PATL1, D2HGDH, SERTAD2, KCNJ6, CLIC4, TYMS, IFIT3, GOLGA6L2, CCDC186, MAPKAP1, XPO1, ATP6V1D, RAB8B, BLVRA, RETREG3, STAM2, APOL3, TTYH3, CRLF1, CSTF3, ARAP2, H2BC8, GXYLT1, TRIM38, ZNF654, H3C2, SGK1, SMG1, SMC4, STAB1, TRPC1, GGCX, UNC13D, RMND5B, MCM6, NUP58, ART3, XPO7, SEC22C, PEX2, IPCEF1, ARL5B, DYNC2LI1, GABARAPL2, RIMBP3C, RUSF1, TERB2, LMNA, HINT3, OSBPL8, SLC17A9, ACAT2, TGFBR1, GOLGA7, IL17RA, ABCD4, TNFSF15, UXS1, CXCR4, NCOA5, SLC25A13, PXN, RMC1, FRS2, RPS6KA2, NDUFS8, TMEM80, SMCR8, EIF3J, CPTP, C8orf82, CCT2, GGH, CSGALNACT2, LOC128125822, CCL8, RAB2A, ZBED6, TAF15, ITFG2, SGSM2, LRP10, EEF1D, CCDC82, GCH1, PRRG3, EAPP, CHUK, CHTF18, PLOD1, APP, TMEM169, EGLN3, RGN, STAP1, AVL9, GCHFR, SLC4A2, MMADHC, USP34, CORO7, RCN3, KDM5A, SGSM3, EIF5, SRRT, XTBD1, SNRPA1, SCYL2, PLOD3, PDP2, VILL, CFD, LRRC70, RNPEPL1, HVCN1, SLC8B1, ARL6IP5, SCD, ARL5A, TIA1, LRRC4, PLPBP, WARS1, STAT1, MED25, PDZD9, PTP4A1, PITPNB, FBLN5, TMEM131, MXI1, AADAT, POU2F1, ABRACL, TRIM22, RAB42, SLK, ARID5B, ZDHHC17, ZNF324B, ARL11, PCDHGC4, PRELID3B, DHX16, ACAP1, LAMA2, SNRPD1, LRRC27, H4C4, ZNF467, USP28, ATN1, PEPD, MED28, ARL15, TNC, SYNE3, GSAP, SLAMF7, NBPF3, FAS, HSBP1, PPP1R2, ANKS3, PSG2, ZNF366, ANKRD12, SCCPDH, HIGD1C, CNFN, BIRC6, SRRD, GATD1, ZCCHC7, DDI2, CLEC18B, RPS19BP1, PHTF2, DDHD1, ANAPC13, CCN4, DOK2, PSMC2, ATG5, FAM120B, UEVLD, NR4A1, ARL17A, APOL1, RXRA, AFAP1L1, EIF2S3, PSMA4, TOP1MT, FN3K, ZNF101, MSANTD4, KIAA0319L, IFIT5, RABGGTA, PHF12, C9orf85, GRHPR, H1-1, ZC3H7A, NXT2, FAM9A, TTN, ROR1, ENTR1, BRAT1, LAMTOR3, HTRA1, KCNMB1, SUZ12, GET3, FCRL2, MFNG, DMXL2, UQCRB, DIAPH2, CFAP20, ACO2, CCDC28A, EIF2AK2, MAPRE2, AIMP1, ZNF207, RRBP1, PMS2, PEX11G, PCLAF, WAC, NIPSNAP1, NECTIN1, COQ8A, RAB22A, DHRSX, ARL13B, PHF6, PRR29, ELAVL3, MYOM2, MTMR12, TRAPPC8, DPH2, ANKHD1, H2BC21, FARSA, APRT, STARD3NL, ATF2, HS3ST2, RNFT1, PSMC4, REX1BD, CSF1R, RMDN1, LRP8, QSOX2, NAA40, BCR, SMTNL1, ADK, GBP1, GFER, HDAC10, SLC25A30, PCSK5, TSHZ1, ADGRA3, SCARB2, PPHLN1, VARS1, PRKCA, DDX46, APOBR, FCGR1A, PROS1, SLC20A1, PPWD1, GOLGA1, VPS26A, H2AC6, LRRC41, NFE2L1, H2AC7, PTPN23, ZNF550, ODF2, SLC48A1, MRPS15, SNTG1, APOD, TBK1, CASTOR2, SLC38A10, NFKBIL1, DGKD, MEGF6, YY1, TAOK3, THUMPD3, GPAA1, NCOA3, PPM1F, AIM2, RIPK2, DEF6, KCTD9, CNTRL, TSPAN4, CCDC59, B3GALT6, TAB3, CAB39L, DUSP22, BPGM, CROCC, LTF, FAM193B, NPIPB11, ATP2A3, GAA, MAP1LC3B, ERF, STARD6, IL4R, CCDC88B, GNG5, AOC3, LYSET, DMAC2, WDR70, HIF1A, POTEI, AP1B1, INO80D, METTL22, THAP4, THBD, DPP3, CD69, PIP5K1B, SDF4, RALGAPB, MOBP, COPS2, TANK, GRIK1, NDC1, PARP9, UBE2B, RAB12, ETV7, VPS51, CDR2, DCTN1, CHURC1, SLX9, UBL4A, PPP1R12C, TAP1, PAK4, FNIP2, ZNF385B, TTC1, C5AR2, PIGG, GABRG2, RNF170, GNG2, STK26, KAZN, ATP6V1E1, PHC1, TXN2, KCTD17, FGD5, HSPH1, TMEM234, H2AC25, SULT1A1, ABHD3, EBNA1BP2, LRWD1, PIEZO1, UBE2L6, ZFPM2, TMPPE, TSSC4, DENND1B, PLLP, H2AC14, TRIP11, SAMD9, TAGAP, FGF10, EIF4E1B, SH3GLB1, WDR74, BLZF1, DUSP28, MIB2, UHRF2, R3HCC1L, MON2, EFNA4, PDS5B, LTB4R, PFKM, HMBOX1, PRKCQ, CFAP410, SLC12A5, ZNF433, PADI4, RFXAP, PLXNB2, GPAT2, CSNK1G3, COX7A2L, CMTM7, ANO10, ZC3HAV1, FBXO45, MED16, CKS2, UBAP2, MICOS10, ARL8B, SIAH2, TCP11L1, RELCH, CCR1, FCHSD2, FARP2, HDAC7, SORBS3, NAA50, HPS6, AAGAB, RRN3, LRP1, NAPRT, ZP2, SLC7A11, ARRDC1, FAM111A, GLB1, VCPIP1, PLEKHB2, HAUS7, ERP44, ZNF354B, DNAJB2, SCPEP1, FAM91A1, OS9, CCDC7, BRF1, PARP14, CES1, NFXL1, MAB21L4, RNF40, C1QB, MMP7, TAB2, TENT5A, CERS4, EXOC1, C3orf38, FLII, FABP4, UBTD2, NUDT14, ASZ1, TRIM69, TSLIG1, PANK2, CLTA, DTNB, CANT1, DENND2D, MTMR10, GGNBP2, KCNMA1, MARK3, PPIP5K1, NEK4, SCYL1, RMDN3, TMEM170A, WNK4, TMEM123, NEIL3, H4C6, ELP2, S1PR4, ASPSCR1, TIMM21, MARVELD1, PLSCR3, NUDT22, SPARC, SORT1, EEF2K, ZFP91, PGLS, PHKB, CYBB, HTR3B, ARHGEF33, XRN1, ARRDC3, ADISSP, TOR3A, AKR1B10, COMMD4, HNRNPLL, ZFP92, PYURF, ZNF276, PLPP3, EPB41, WDR47, IFT74, FBXO21, SMU1, KMT2D, TMED3, QSOX1, WASHC1, EIF1B, HHLA1, TYMP, PPAN, SUCNR1, PCOLCE, ZNF286A, ETNPPL, TRAPPC5, TRPT1, SQOR, ACAA1, SIL1, UBE2V1, PLTP, ACKR2, TFEB, LYRM9, TEX22, H2BC17, CA13, WWTR1, CCNT2, HNRNPUL1, C1orf52, IQCF1, DNASE1L1, OLFM2, SNTB1, HERC5, OSER1, NISCH, ZNF660, ARL6IP4, NFE2L3, TRIM8, CENPO, ZNF439, CCNK, LTN1, CNOT6L, POFUT3, CCR2, FGGY, GAD2, SLC5A1, ADCK2, ZMYM2, TNS1, PHF11, UBE2E1, ATP6V1B2, OXA1L, USP24, ATP6V1C1, ESRRA, CD83, DCXR, CACNA1E, IPO11, PPP6C, SSC5D, METTL23, GPATCH4, RMI2, DHRS4, PLIN3, ZMYM5, SETDB2, ATRX, KRTAP4-16, CRTAM, TAF5, OPTN, CLCN4, CHST13, RGS14, PNPLA2, PSD4, ZNF180, COL9A2, GPATCH2, SIGLEC11, FCER1G, TELO2, AP2S1, MAPK7, MFAP1, ANKHD1-EIF4EBP3, ING3, ZNF365, SUPV3L1, TRAPPC13, TMEM94, ARHGEF1, CPSF1, TBL3, NR5A2, UBE2Q1, MLIP, RHEB, TMEM273, SIGLEC12, WASHC2A, ISOC1, TFEC, AXL, GABPB1, SNX10, CD58, RNF103-CHMP3, ATP5F1C, TNFAIP8, EMX2, IFI16, ULK1, H4C13, SNAPC1, HK3, ZFAND5, SLC16A3, TENT4B, SGPP2, BANF1, WASHC3, CPAMD8, B2M, LPAR4, PIK3R2, AP1AR, OR10H5, DEF8, PFKL, CCRL2, LY9, GBE1, DHX38, PSMD12, GOLGA6L22, CALM3, EPSTI1, TUBGCP2, CYB5R4, SLAIN2, CCND3, TASL, PRRC2A

Column: 41467_2021_25040_MOESM17_ESM.xlsx-Fig_1c-Upstream_Cytokine
Genes (6): EPO, CNTF, PTEN, WNT5A, IL10, IL15

Column: 41467_2021_25040_MOESM17_ESM.xlsx-Fig_S6-Gene; 41467_2021_25040_MOESM17_ESM.xlsx-Fig_S6-ENSEMBL_gene_ID; 41467_2021_25040_MOESM13_ESM.xlsx-S11-Gene; 41467_2021_25040_MOESM13_ESM.xlsx-S11-ENSEMBL_gene_ID
Caption: by comparing expression levels against SARS-CoV-2 viral load (Supplementary Fig. 6 and Supplementary Data **11**)  Supplementary Data 11
Genes (100): TRIM5, MOV10, IFIT3, NCOA7, TXNIP, IFITM3, PNPT1, PSMA3, CMTR1, IFI30, EIF2AK2, IFI27, IL4R, LGALS3BP, OAS1, DHX58, NUB1, USP18, LY6E, IFI44, SLC25A28, CASP1, GBP2, WARS1, SAMD9L, CXCL10, ELF1, IFIT5, EPSTI1, HELZ2, STAT2, LAP3, IRF7, GBP4, PSME1, IFI35, NMI, OASL, IFIH1, IFIT1, CD74, ISG20, IL7, RTP4, GMPR, LAMP3, BATF2, B2M, TENT5A, IRF9, IFI44L, UBA7, OGFR, MVB12A, CNP, LPAR6, SP110, PARP12, TAP1, IFITM1, UBE2L6, HLA-C, CCRL2, PSMB8, MX1, C1S, IFI6, TRIM21, SAMD9, CMPK2, TDRD7, IFITM2, TMEM140, RSAD2, CASP8, PROCR, IRF1, TRAFD1, DDX60, TRIM25, ADAR, BST2, PLSCR1, ISG15, IRF2, TRIM14, CXCL11, CSF1, PARP9, IFIT2, RIPK2, RNF31, SELL, HERC6, PSMB9, IL15, PARP14, TRIM26, CD47, PSME2

Column: 41467_2021_25040_MOESM8_ESM.xlsx-S6-Gene
Caption: expressed in COVID-ARDS that were also predicted to be regulated by dexamethasone (Supplementary Data **6**)  Supplementary Data 6
Genes (325): MPC1, UPF1, SLC8B1, RGS19, TNFSF12, CYBB, CLIC1, SYK, TAGAP, BAG1, IFI44, NEIL3, FBN2, CPS1, PIK3IP1, TRPM7, FCN1, TNS1, TGFBR3, PCSK5, POU2AF1, RGS1, SPTBN1, EPB41, VARS1, CXCL10, GBP1, CEACAM1, PFKFB2, SAA1, PSD4, MMP7, APP, SORT1, TCN2, DEFA4, S100A4, SH3TC1, CD274, BCKDHA, NFE2L1, GUK1, CCL18, VCP, MAP2K1, ITPRIP, SNAPC1, IL10, CEBPD, COL9A2, PSMC2, HERC5, GKN1, RBP7, CLN8, PIR, OCLN, RXRA, CCL3, RPL26, ID2, PHF6, CEBPB, CFL1, DRAM2, SCAF11, HPCAL1, PSMA2, ITGBL1, PSME1, SLAMF1, PDK4, CCR2, TGFBR1, B2M, G6PC2, SCARB2, P2RY14, TRPM6, CCR1, TNFRSF10B, ENPP1, IL16, PLAU, ISOC1, CMTM2, B3GNT5, ALOX15B, SOD3, ZNF467, CEACAM6, NR4A1, POR, NLRP3, MMP9, SCD, CFD, CD4, CLIC4, OSM, FBXO30, ANGPTL4, TWF2, IDO1, HACL2, TAP1, ARRB2, BLZF1, KCNK6, FDX1, AKR1C4, FKBP5, MLXIP, FURIN, AOC3, TNC, PENK, THBD, AKT1, RETN, TYMS, CEACAM5, AREG, BIRC5, PLEC, P4HA2, SLC40A1, SULT1B1, C1QB, MAPKAPK2, SOCS3, CRISPLD2, CARD9, EGR1, IMPA2, FN1, SDSL, LDHA, PTPN22, IER3, RGN, PGK1, ST6GALNAC3, IFITM3, GGT1, LST1, EGLN3, APOD, CFAP100, SPARC, ATP6V1C1, ROR1, QSOX1, BIRC3, BMX, S100A11, PHTF2, CCL4, ETV7, FBLN5, NPPC, ADM, GZMB, NCF1, NDUFV2, NIPSNAP1, FGF10, P2RY2, CCT2, SPR, CENPO, SRF, SEC22B, UVRAG, ZNF343, IL18R1, CLC, MGP, TBXAS1, MT-CO2, CYSLTR1, RCAN1, TAGLN, CD83, CD69, IL4R, LTBP2, ARL5B, PLOD1, HIF1A, DHRS7, PCDH9, PEX11G, MAPK7, PRPF40A, CAT, LTB, WARS1, MS4A3, CYP1A1, HTRA1, SLC26A6, ARHGDIA, PRKAR2A, IL6R, BRF1, STAT1, CXCR4, PRKCQ, DOK1, GBP3, ATN1, APOE, PIM1, TMT1A, IL33R, SRSF4, EIF5, SAA2, UBE2B, GPR84, MSR1, PRKCA, CSF1R, GGCT, SGK1, WT1, PNPLA2, COL7A1, LYSMD2, DDIT4, PLOD3, GAPT, IFIT2, BCKDK, PYGL, TSC22D3, LAMA2, TUBA4A, SLCO2B1, IDE, PARP14, ECHDC3, SLC5A1, GAPDH, ACTB, RIGI, RPS6KA2, ZBTB16, ASPN, TRIM63, KLRF1, FGGY, BSG, KIFC1, PAX6, MT1G, CD177, LTB4R, ZFP91, DDAH2, HSPH1, CPE, THBS2, PKLR, FABP4, BCR, HSPA9, HPGD, MFGE8, ALDH2, FOXG1, ALDOA, SLC44A2, SERTAD2, CEP63, TMEM140, TBC1D10B, MAP2K6, CAPN1, RPS6KA5, CXCL12, LRP8, IFIT5, HLA-DOA, UQCRC2, EGR3, ARG1, EPSTI1, CES1, DLGAP5, TERF1, IL1R2, LRP1, GPR68, PPP1CA, IFIT3, GBP5, FAM111A, ENO3, ICAM3, CLEC11A, DDHD1, PDX1, PAM, FCER1G, SIGLEC10, ATP6V1B2, CCL8, ACTG1, THBS1, RSAD2, CCND3, TPST1, SLC29A1, ALDOB, COL1A2, BRCA2, IGF1R, PLK2, DHX9, DIO2, LSP1, CD48, SMOC2

Column: 41467_2021_25040_MOESM10_ESM.xlsx-S8a_Viral_vs_COVID-Name
Caption: performed secondary analyses comparing the differential gene expression in COVID-ARDS without co-infections (n = **8**)  Supplementary Data 8
Genes (1025): HELZ2, PRKN, CEP170, PIGN, ACTR2, H3-3A, EARS2, C5orf58, CERS2, LYRM7, ZP2, CXCL12, NDST2, HECTD4, GNS, NFE2L2, NHERF4, SLC2A4RG, GBE1, ISLR2, COL9A2, TMEM8B, NOP10, TBC1D15, ELAVL3, FCER1G, ERBB4, WRAP53, LONRF3, ZFYVE1, TBPL2, ATOH8, CAPZA1, PCSK5, PML, OSBPL8, DCBLD2, ATAT1, PTEN, SNAP23, MX1, FAM135B, FNDC11, LRP6, PLEKHH3, MMP25, MORC4, PCDH7, GJD4, SPPL2B, ELMOD1, ZNF548, ZFPM2, LTBR, RMND5A, BMP7, DDX3Y, LRRTM4, KRTAP4-16, MT-ATP8, FGF13, H2AX, TCF4, AFF2, SLC71A1, AFTPH, TCAF2, FFAR3, LAPTM4A, SLC68A1, LY6E, CCL15, TLE1, DOC2B, DUOXA2, ALOX15B, CREB5, PFDN1, GOLGA7, MPRIP, WRN, AIF1L, CSGALNACT2, DNM1, DCAF17, GSDMD, RNF31, INAFM1, CBFA2T3, BAHCC1, YY1, CDAN1, TRADD, NIPBL, MYCBPAP, TCP11L1, FUT2, WASHC5, CFAP20DC, DAZAP2, MRGPRX3, CERCAM, IFNGR1, SDR39U1, TXNDC2, NRDC, NTRK3, NBPF14, FNDC3A, TREM1, CLUL1, CCRL2, CNKSR3, ZNF580, PTMS, ENSA, EFEMP2, RBBP6, IL17RA, HBP1, LRTM1, POU2AF1, CHST12, PPP1R12A, PPEF2, USP32, OR56A4, DPP6, MYRF, EPS8L2, IPMK, BLOC1S6, FGF10, QPCT, COX6B2, BACH1, MYCBP2, SHFL, OR5A1, SCAND3, STK33, KLK2, TNFSF8, OR52I1, MRPL22, LITAFD, CARS2, RABGAP1L, THBS1, APC, PWWP3A, BCL2L14, SEMA3D, NUPR1, ZNF124, MEIS2, YTHDF3, METTL21A, ARHGAP44, PADI1, PLCXD3, SPP1, NT5M, MPDZ, OR7G2, YWHAB, CHFR, RIMBP3C, OR2T12, FCGR3B, DHX9, FUT8, IFI35, LIPC, UNC93B1, ESRRG, ZFYVE16, EPDR1, IFNL1, SCN2A, CXCR2, YBX1, NUCB1, RHEB, HERC6, KAT6A, NUBP2, PRRT2, SRGAP2C, MANBA, EDARADD, USF3, CLEC1B, CYB561A3, MMP3, SDE2, KCNE4, PATE4, NTN1, DRD2, EMC4, CYTIP, HTN3, STOML1, HNRNPH3, VPS26A, DHTKD1, ITGA9, PON3, USH1C, PPM1A, CLEC7A, OR1A1, TRIM56, SERINC3, ZNF117, SH3BGRL, EPS8L3, TUBGCP4, SLC5A5, ZNF611, OGG1, EPHB6, COL1A1, NBPF10, PIAS1, BRCA1, CECR2, RNF141, SYNGAP1, BMP2K, FKBP8, NHERF1, DHX58, CFI, PLEKHH2, PDGFB, XAF1, LRP5, E2F3, DNAJA3, ASB3, MICU1, TMCO5A, PIGL, ARK2C, GGT1, BLK, MTHFS, UBE2W, PAX6, CRK, RND1, TNFRSF25, HOXB13, GSTO1, TLR1, LAMP2, MVB12B, CD53, NTNG2, CDKL1, TIMCC, FNIP1, SLCO2A1, TMEM45A, ISG20, SEC14L1, SLC35D4, FBXL13, TP63, CPS1, VNN1, PPDPF, HNRNPH2, ALDH3A1, SWT1, UGT2A1, ARL17A, UBXN2B, C4orf36, TRIM26, ZNF83, C11orf71, PRKD2, GEMIN2, HSD17B11, NRBF2, MORC3, NAV3, TULP1, PEAR1, PLCD3, CACUL1, GOLGA6L4, WDR13, ZNF438, VANGL2, LIMS1, SPAG9, CASP5, KDM5B, ARFIP1, OR10K1, CNTN5, MT2A, MLPH, ANKHD1, FCHO2, TMPRSS2, UQCRC2, DUOX2, TCF7L1, USP9X, TCEANC2, SERINC1, IKZF3, TMCC1, ATP10B, FRK, PCYT1B, NR3C1, OASL, BAG1, SEPTIN5, NIBAN1, SLC25A40, KIAA1755, MDGA2, TMEM107, IFNAR1, ADAM9, RIT1, C2, USP18, AQP7, MBTPS2, ACOT9, CXCL8, PRKCB, TAF13, KIF5C, TSPAN9, ZSCAN2, DCN, KLK4, MAD2L1, HSPA4L, OAS3, APOBEC3B, B2M, DET1, LAMTOR3, TCTN1, ARHGAP4, RAB1A, NPIPA1, MAPRE1, PTRH1, SLC17A5, NLRC5, ANO7, CEP164, ATP9B, YY1AP1, PARP15, PPP2R2C, GPR132, TANK, ZDHHC21, TNS4, SRSF12, RPS4Y1, ZNF354B, TARS3, TCAF1, FBXL12, C9orf72, HMCN2, ZNF135, SH2B1, ZNF264, CCDC51, WDPCP, GIPC1, CD48, TRAF2, KRT17, BROX, SCAI, NFIX, MLST8, MAB21L3, RAB18, TTC23, SLC2A1, NBPF19, PDLIM2, GSDMB, QTMAN, ALOX5AP, TOB2, CHMP1A, ATP6V1C1, CACNA2D3, PTPRN2, WDR74, CXCL14, CKLF, PREPL, FCGR2A, ANKRD9, TRPM7, SPON2, CSNK1E, FSIP2, STK3, MTMR10, OBSCN, IRGQ, LGALS9C, SNX7, LRRK1, ZNF169, PYCR2, ZNF444, ZNF544, DLGAP3, ARF4, MUC3A, CLEC4A, ATP6V1A, RNF24, NINJ2, SBNO1, DEFB115, UGT8, PICALM, STEAP4, UNC13D, GLRX5, RAD21, KPNA4, ZBP1, RTKN, CMTM6, ECM1, DPY19L4, SYT14, TBC1D26, SBF2, GRM2, GDNF, SLC67A1, CPEB4, SSBP2, LGI1, GPR137, BLACAT1, WDR72, TMEM39B, ERBIN, PHF20L1, CYSLTR1, RNFT2, AIRIM, OSER1, VNN2, SIPA1L3, GDPGP1, IRS1, HERC5, DTYMK, TIMM50, RAB32, GPRC5C, RSPO2, SLC27A3, PLPP3, HCAR3, INO80C, DNAJC3, RNF144A, RGMA, TPT1, SECISBP2L, CCDC66, PENK, SOX13, CXCR4, HYLS1, ABHD5, CLEC4G, MUC2, INTS1, PRPH, EPB41L4A, MAL, TSEN2, ZNF334, ACHE, ZNF66, SCN7A, LSAMP, BCL2A1, UBE2O, ACAP2, POU6F2, RBFOX1, ANGPTL4, PSORS1C1, CES1, C4B, HBA2, VPS8, PCBP3, MBOAT2, GABRG2, ABCA7, OR52N1, CSF3, SGTB, CDC42, RNASEH1, UGT1A6, SLC17A7, ISG15, SLC38A2, PIGQ, RHOT2, OR10H5, EXOC3L1, SCN3B, ADAMTSL3, SKIL, SYNGR3, ONECUT1, SLC26A4, PHACTR1, CEP63, AP1AR, DGAT2, FGF5, SMG7, C1QTNF1, GPCPD1, NRXN2, OSGIN2, ZEB2, SPC25, COX17, SLC19A3, INPP5F, ZNF212, COQ10B, DMRT2, NFE2, MOBP, CPT1C, OSBPL11, TMEM52, ADIPOR1, HDAC10, TRPV3, BCS1L, AFF3, DNAAF5, LST1, ARHGAP33, IGSF1, RAB8B, CAPN5, MYO3B, VSNL1, GNG5, STAT2, SEC22B, CAPN7, HES6, ZC3H11A, PODN, ZNF829, NKAP, ARHGAP23, ZBTB16, CARD16, TUBB8, NBPF9, CDKN2B, CNFN, PTPRN, USP15, TBC1D8B, SULF1, RPS16, PCSK2, CCDC9, TMED5, KRT13, TADA2A, CFAP70, DISP2, NMNAT3, CD58, C9orf152, MIEF2, GTPBP3, AP1S2, PCBP1, APOBEC3D, ZNF75D, GP2, NAMPT, INTS6, LDB3, ANAPC13, RAPGEF5, CFHR2, FBXL5, AFAP1L1, IL20RA, NOS1AP, SNX27, CFB, HPSE, BLNK, TTK, CAMK2A, FSD1, TRIM11, KSR1, B3GALT5, TMEM212, ADGRV1, PIF1, C1orf159, ITSN2, PJA2, NUP42, RRAGD, POLE, TLR6, CEACAM7, MYO1C, UNC13A, PRKCZ, ASCC1, SLC12A5, NOC2L, TACC2, OR2AP1, RASSF2, ALG3, LMTK1, OR5H14, RAP1A, CAB39L, ICA1L, CERS3, TRPC1, ISY1-RAB43, FOXP1, SCGB3A2, GRB7, PRSS36, ZNF750, ABCC9, AGRN, MAPK14, MCTP1, NFATC4, LY96, PNPLA3, SNAPC1, R3HDM1, MAST1, MYLIP, SLC4A3, DBNDD1, FBN2, SHISA9, WNT7B, RUNX1T1, HYAL1, ZNF707, BRD8, REPS2, ADAP1, KMT2C, LTC4S, SPATA25, CSMD1, CHRD, TAF7, VSTM4, PTPN12, ZMYND8, PABIR3, CBL, STS, KIAA0232, HADHB, TMEM37, CTNNA2, DSC2, CALB1, PLEKHA1, TGFBR1, RNASE10, BOK, ETS1, BBS5, IQGAP1, SYT8, SNX10, UBE2S, MPL, ENO3, SHOC2, IFI6, ANKHD1-EIF4EBP3, UBE2B, PRSS51, FSTL3, SGK1, KATNBL1, RP2, LITAF, TMEM135, RRAGC, KPNA5, OLAH, ANKRD30BL, IFT46, FABP5, IL13RA1, STMN3, SDCBP, TRIM33, IL17RD, CD38, CYB5R4, TNK2, COG8, NIPA1, IL11, MYCT1, RANBP2, ZNF599, CLEC12A, LARGE1, SLAIN2, MIPOL1, SPEG, STARD8, RAB20, ZNF547, NEDD4, LTA4H, PAX5, KRAS, THEMIS2, S1PR5, C14orf132, CACHD1, CDK14, ZDHHC20, FBXL17, TSPAN32, NGFR, RAD51C, KCNG1, LSMEM1, TNFSF15, ADAD2, SLC38A9, ZNF605, RB1CC1, MOCOS, SAMD14, ETNPPL, TMEM191B, UVRAG, TMEM69, RAB21, GPALPP1, DNAJC25-GNG10, TSLIG3C, RNF207, STX7, AOPEP, SYNE2, TRPM4, ATP6V1E1, ROGDI, SLC25A13, SAMD8, PTPRC, GAD2, CSDE1, KIAA1328, ZNF85, MPST, NPPC, DGKZ, JAKMIP2, BCAN, TRIM14, RNF13, ARPC5, FGD2, SYNPO2L, PPP1R1C, TTYH1, PPM1K, AFAP1L2, PLCE1, ZC3H11D, ESCO2, ARL6IP5, RBCK1, COLEC12, TLR4, NR2F1, TIFA, TAF1C, P2RY13, CTSF, RGS3, CEPT1, NFKBIL1, BRAF, SH3GLB1, ARHGAP8, RUFY4, PXDN, ARPC3, EIF5, ETF1, POTEI, ASAH1, DEFA1, GRM4, RGS22, SLC15A1, LRRC70, A1BG, IL15, HECTD3, MAP1LC3B, NSMAF, MAGI2, MTG2, RYBP, ZSWIM6, ADGRE3, ATP6AP2, GABRA1, LRP4, MARVELD3, OSTF1, NEO1, GLB1L2, COQ2, LBHD1, AHCTF1, KCNJ15, DAAM2, STK4, DUSP6, PAPOLA, CX3CL1, PGAM5, PPP1R12C, KCNS1, PPP2R1A, ACSM5, ZNF497, TM9SF3, RGS2, EML3, ATP6V0E1, ANKRD34A, TELO2, BCR, EVI2B, AZIN2, DYRK1A, TYRO3, NRXN3, CR1, CCL8, SIM2, SUCNR1, WDR76, JMJD1C, CDH12, DHX16, S100PBP, SRGN, ZNF281, ATP6V1D, MED13L, SAMD12, RLIM, DMXL2, ABHD12B, FERRY3, DMGDH, DOCK11, ZNF213, FCHSD2, CYP3A43, ROM1, GABRB3, VWA3B, RHBDD3, SATL1, CREBRF, S100A8, LYST, AMDHD1, ULBP3, DDIT4, AURKC, ZFTA, IFT80, PLXDC2, STAG2, ATP1A3, DEPDC4, CIRSR, DAD1, METTL2A, CA13, NOVA2, FGF8, OR4F17, OR5AS1, STXBP5, AKR1C2, PURB, C11orf96, RNF130, SPIRE2, CCNJL, GHITM, MAB21L4, SLC12A6, LACTB, MYL12B, MED9, ADGRF5, PCM1, IFNL2, MTCL1, GLIPR2, CAPZA2, TMSB4X, EIF4E1B, ABCA2, SOCS3, HBB, BMAL1, YPEL5, ACTA2, STX6, PTCH2, GNA13, EFCAB3, SEMA5A, BLOC1S4, ZSCAN18, RPAIN, ACSS1, KBTBD2, COL16A1, CC2D2A, F8A2, RUBCN, CDC42EP1, HAPSTR1, FAM219A, C2CD4A, CFAP54, ATP13A2, EVPL, IFRD1, SPINK1, MAGED1, PPP2R5B, HRK, CREB1, BNIP2, NTNG1, PITX1, ZNF616, SAG, COP1, HHLA1, TECPR1, TPRN, MZB1, TBC1D7, IGSF3, TNFRSF10D, COMMD4, GNG10, GRAPL, CCNL1, NSUN4, JAKMIP3, ETFB, ITPKC, IRF7, HYCC2, MRI1, TMPRSS4, PARP10, NPC2, FAM241A, ZFAND6, EVI2A, ASTN2, ADAM12
